Source: Rummagene, which extracts columns of genes from supplementary tables. Genes are given as human symbols even where the study used another organism, and not in the table's order.

Genes (20): CXCR4, FOXA2, GAPDH, GATA4, GJA5, HAND1, IRX4, ISL1, MSX1, MYL7, NANOG, NPPA, NPPB, OTX2, PAX6, PITX2, POU5F1, SOX2, TBX18, TBX5
Column: 13287_2025_4319_MOESM3_ESM.docx-0-Target

Paper: PMC12008852
